Paper: PMC10656524
Source: Rummagene, which extracts columns of genes from supplementary tables. Genes are given as human symbols even where the study used another organism, and not in the table's order.

Column: 41467_2023_43062_MOESM6_ESM.xlsx-Sheet1-Gene
Caption: rare, heterozygous, damaging de novo and inherited germline variants in VOGM probands (Supplementary Data **3**)  Supplementary Data 3
Genes (7): KEL, ACVRL1, EPHB4, NOTCH1, PTPN11, RASA1, ITGB1

Column: 41467_2023_43062_MOESM5_ESM.xlsx-Sheet1-Gene
Caption: We first investigated the contribution of DNVs to VOGM pathogenesis (Supplementary Data **2**)  Supplementary Data 2
Genes (105): GOLGB1, DHX34, B3GAT1, PODNL1, HS1BP3, ARSA, ADGRG4, PJA2, NFAM1, MAMDC4, POLD2, PAX2, TXNDC11, KIF13B, GAK, MYO1H, PLEKHH1, TXNL4B, NLGN3, BOC, MYH1, CCDC171, KAT6A, PLCE1, COL9A3, LRTM3, PCSK7, MUC5B, GDF1, DHTKD1, CYP1A2, MYADML2, ALG12, KLHL20, PDCD5, KCNJ10, NR5A2, EDRF1, JAKMIP3, DUSP10, CARNS1, NPHP4, ANK2, SIRT1, ANPEP, KRT20, KMT2D, DCLRE1A, CNTROB, VEPH1, SMARCA2, RRP1B, RAB11FIP4, GNAI2, S1PR5, SIK2, KIF1C, LRP6, SEZ6L2, PLXNB1, ZNF24, SLC6A12, FRYL, WDR76, ZFAT, TOX2, SOX10, PLA2G5, CDH11, NAIP, SYNE1, CLEC4M, NOTCH1, OTOG, FRAS1, DIPK1C, SLC15A1, ATP6V0A4, STRIP2, FLNB, FREM2, OPRL1, TCAP, PTPN11, ZSWIM2, LENG8, TMEM128, SAT1, CDH17, TASOR2, OPRM1, RASA1, LPGAT1, PTCHD4, GP1BA, KLHL30, ZNF671, FCMR, CYP3A5, KEL, ZSWIM6, NPAS1, ARHGAP32, SLC35E4, GABBR1
